Gene lists read by software from the paper's tables and supplementary files (Rummagene). Names were converted to human gene symbols, whatever the organism studied; row order is not kept.

Genes (8): ACKR3 ADRA2A ADRA2C ADRB2 CCR1 CCR3 CXCR3 DRD4
Column: molecules-26-05618.nxml--GPCR
Caption: the most noteworthy being ADRB2, DRD4, and CXCR7 with an EC50/IC50 of <10 μM (**Table 2**)  Validated aaptamine activity as a positive allosteric modulator (PAM), antagonist, and agonistMaximal Response, % Inhibition or ActivationADRB2DRD4ADRA2CDRD2SDRD2LADRA2ACXCR7CCR1CCR3CXCR3

Paper: PMC8466755
